Paper: PMC10952601
Gene lists read by software from the paper's tables and supplementary files (Rummagene). Names were converted to human gene symbols, whatever the organism studied; row order is not kept.

Column: CGE-103-277-s003.xlsx-Sheet1-Unnamed_0
Genes (25): FLNC CGN MYO5A PLXNB2 SERPINA5 SYNE2 NFATC4 CLEC18C PAPPA TRIM55 CHMP4C ABCA2 PPRC1 S100A16 TEX2 F11R FGF9 CYP27A1 PTPRD H1-4 EPHX2 CDH1 ERBB3 NAV2 TRPC3
